Gene lists read by software from the paper's tables and supplementary files (Rummagene). Names were converted to human gene symbols, whatever the organism studied; row order is not kept.

Genes (19): APEX1, CCNO, FEN1, LIG1, LIG3, MBD4, MPG, MUTYH, NTHL1, OGG1, PCNA, POLB, POLD1, POLD2, POLD3, POLD4, SMUG1, TDG, XRCC1
Column: DataSheet1.CSV--Base_excision_repair
Caption: Click here for additional data file

Genes (206): ACTR1A, AHCTF1, AKAP9, ANAPC10, ANAPC11, ANAPC2, ANAPC4, ANAPC5, ANAPC7, BIRC5, CCND1, CDC26, CDCA8, CDK2, CDK4, CDK5RAP2, CDK6, CDK7, CDKN1A, CDKN1B, CDKN2A, CDKN2B, CDKN2C, CDKN2D, CENPA, CENPC, CENPI, CENPN, CENPP, CENPQ, CEP164, CEP192, CEP250, CEP43, CEP72, CETN2, CKS1B, CLASP1, CNTRL, CPAP, CSNK1D, CSNK1E, DBF4, DCTN1, DCTN2, DCTN3, DHFR, DNA2, DYNC1H1, DYNC1I2, DYRK1A, E2F1, E2F2, E2F3, E2F4, E2F5, ERCC6L, FBXO5, FEN1, GINS2, GMNN, HAUS2, HDAC1, HSP90AA1, INCENP, ITGB3BP, KIF20A, KIF2A, KIF2C, KNL1, LIG1, LIN37, LIN54, LIN9, MAD2L1, MAPRE1, MAX, MCM10, MCM2, MCM3, MCM4, MCM5, MCM6, MCM7, MNAT1, MYBL2, MYC, NDC80, NEDD1, NEK2, NINL, NSL1, NUDC, NUMA1, NUP107, NUP133, NUP43, ORC1, ORC2, ORC3, ORC4, ORC5, ORC6, PAFAH1B1, PCM1, PCNA, PCNT, PLK1, PLK4, PMF1, POLA1, POLA2, POLD1, POLD2, POLD3, POLD4, POLE, POLE2, PPP1CC, PPP2CA, PPP2CB, PPP2R1A, PPP2R1B, PPP2R2A, PPP2R3B, PPP2R5A, PPP2R5B, PPP2R5C, PPP2R5D, PPP2R5E, PRIM1, PRIM2, PRKACA, PRKAR2B, PSMA1, PSMA2, PSMA3, PSMA4, PSMA5, PSMA6, PSMA7, PSMA8, PSMB1, PSMB10, PSMB2, PSMB3, PSMB4, PSMB5, PSMB6, PSMB7, PSMB8, PSMB9, PSMC1, PSMC2, PSMC3, PSMC4, PSMC5, PSMC6, PSMD1, PSMD10, PSMD11, PSMD12, PSMD13, PSMD14, PSMD2, PSMD3, PSMD4, PSMD5, PSMD7, PSMD8, PSMD9, PSME1, PSME2, PSME4, RAD21, RANBP2, RANGAP1, RB1, RBBP4, RBL1, RBL2, RCC2, RFC2, RFC3, RPA4, SDCCAG8, SGO1, SGO2, SKA1, SKA2, SPC24, SPC25, SPDL1, STAG1, STAG2, TAOK1, TUBB, TUBB4A, TUBB4B, TUBG2, TUBGCP2, TUBGCP3, TUBGCP5, UBE2C, ZWILCH, ZWINT
Column: DataSheet1.CSV--Cell_cycle_mitotic
Caption: Click here for additional data file

Genes (53): ACKR3, CCL11, CCL16, CCL17, CCL19, CCL2, CCL20, CCL21, CCL22, CCL25, CCL27, CCL28, CCL3, CCL3L1, CCL3L3, CCL4, CCL5, CCL7, CCR1, CCR10, CCR2, CCR3, CCR4, CCR5, CCR6, CCR7, CCR8, CCR9, CX3CL1, CX3CR1, CXCL1, CXCL10, CXCL11, CXCL12, CXCL13, CXCL16, CXCL2, CXCL3, CXCL5, CXCL6, CXCL8, CXCL9, CXCR1, CXCR2, CXCR3, CXCR4, CXCR5, CXCR6, PF4, PPBP, XCL1, XCL2, XCR1
Column: DataSheet1.CSV--Chemokine_receptors_bind_chemokines
Caption: Click here for additional data file

Genes (129): ATP12A, ATP4A, ATP4B, ATP5F1A, ATP5F1B, ATP5F1C, ATP5F1D, ATP5F1E, ATP5MC1, ATP5MC2, ATP5MC3, ATP5ME, ATP5MF, ATP5MG, ATP5PB, ATP5PD, ATP5PF, ATP5PO, ATP6AP1, ATP6V0A1, ATP6V0A2, ATP6V0A4, ATP6V0B, ATP6V0C, ATP6V0D1, ATP6V0D2, ATP6V0E1, ATP6V0E2, ATP6V1A, ATP6V1B1, ATP6V1B2, ATP6V1C1, ATP6V1C2, ATP6V1D, ATP6V1E1, ATP6V1E2, ATP6V1F, ATP6V1G1, ATP6V1G2, ATP6V1G3, ATP6V1H, COX10, COX11, COX15, COX17, COX4I1, COX4I2, COX5A, COX5B, COX6A1, COX6A2, COX6B1, COX6B2, COX6C, COX7A1, COX7A2, COX7A2L, COX7B, COX7B2, COX7C, COX8A, COX8C, COXFA4, COXFA4L2, CYC1, LHPP, MT-ATP6, MT-ATP8, MT-CO1, MT-CO2, MT-CO3, MT-CYB, MT-ND1, MT-ND2, MT-ND3, MT-ND4, MT-ND4L, MT-ND5, MT-ND6, NDUFA1, NDUFA10, NDUFA11, NDUFA2, NDUFA3, NDUFA5, NDUFA6, NDUFA7, NDUFA8, NDUFA9, NDUFAB1, NDUFB1, NDUFB10, NDUFB2, NDUFB3, NDUFB4, NDUFB5, NDUFB6, NDUFB7, NDUFB8, NDUFB9, NDUFC1, NDUFC2, NDUFS1, NDUFS2, NDUFS3, NDUFS4, NDUFS5, NDUFS6, NDUFS7, NDUFS8, NDUFV1, NDUFV2, NDUFV3, PPA1, PPA2, SDHA, SDHB, SDHC, SDHD, TCIRG1, UQCR10, UQCR11, UQCRB, UQCRC1, UQCRC2, UQCRFS1, UQCRH, UQCRHL, UQCRQ
Column: DataSheet1.CSV--Oxidative_phosphorylation
Caption: Click here for additional data file

Genes (200): ABI3BP, ACTA2, ADAM12, ANPEP, APLP1, AREG, BASP1, BDNF, BGN, BMP1, CADM1, CALD1, CALU, CAP2, CAPG, CCN1, CCN2, CD44, CD59, CDH11, CDH2, CDH6, COL11A1, COL12A1, COL16A1, COL1A1, COL1A2, COL3A1, COL4A1, COL4A2, COL5A1, COL5A2, COL5A3, COL6A2, COL6A3, COL7A1, COL8A2, COLGALT1, COMP, COPA, CRLF1, CTHRC1, CXCL1, CXCL12, CXCL6, CXCL8, DAB2, DCN, DKK1, DPYSL3, DST, ECM1, ECM2, EDIL3, EFEMP2, ELN, EMP3, ENO2, FAP, FAS, FBLN1, FBLN2, FBLN5, FBN1, FBN2, FERMT2, FGF2, FLNA, FMOD, FN1, FOXC2, FSTL1, FSTL3, FUCA1, FZD8, GADD45A, GADD45B, GAS1, GEM, GJA1, GLIPR1, GPC1, GPX7, GREM1, HTRA1, ID2, IGFBP2, IGFBP3, IGFBP4, IL15, IL32, IL6, INHBA, ITGA2, ITGA5, ITGAV, ITGB1, ITGB3, ITGB5, JUN, LAMA1, LAMA2, LAMA3, LAMC1, LAMC2, LGALS1, LOX, LOXL1, LOXL2, LRP1, LRRC15, LUM, MAGEE1, MATN2, MATN3, MCM7, MEST, MFAP5, MGP, MMP1, MMP14, MMP2, MMP3, MSX1, MXRA5, MYL9, MYLK, NID2, NNMT, NOTCH2, NT5E, NTM, OXTR, P3H1, PCOLCE, PCOLCE2, PDGFRB, PDLIM4, PFN2, PLAUR, PLOD1, PLOD2, PLOD3, PMEPA1, PMP22, POSTN, PPIB, PRRX1, PRSS2, PTHLH, PTX3, PVR, QSOX1, RGS4, RHOB, SAT1, SCG2, SDC1, SDC4, SERPINE1, SERPINE2, SERPINH1, SFRP1, SFRP4, SGCB, SGCD, SGCG, SLC6A8, SLIT2, SLIT3, SNAI2, SNTB1, SPARC, SPOCK1, SPP1, TAGLN, TFPI2, TGFB1, TGFBI, TGFBR3, TGM2, THBS1, THBS2, THY1, TIMP1, TIMP3, TNC, TNFAIP3, TNFRSF11B, TNFRSF12A, TPM1, TPM2, TPM4, VCAM1, VCAN, VEGFA, VEGFC, VIM, WIPF1, WNT5A
Column: DataSheet1.CSV--Epithelial_mesenchymal_transition
Caption: Click here for additional data file

Genes (42): ADAM17, AXIN1, AXIN2, CCND2, CSNK1E, CTNNB1, CUL1, DKK1, DKK4, DLL1, DVL2, FRAT1, FZD1, FZD8, GNAI1, HDAC11, HDAC2, HDAC5, HEY1, HEY2, JAG1, JAG2, KAT2A, LEF1, MAML1, MYC, NCOR2, NCSTN, NKD1, NOTCH1, NOTCH4, NUMB, PPARD, PSEN2, PTCH1, RBPJ, SKP2, TCF7, TP53, WNT1, WNT5B, WNT6
Column: DataSheet1.CSV--WNT-βcatenin_signaling
Caption: Click here for additional data file

Genes (36): APOH, APP, CCND2, COL3A1, COL5A2, CXCL6, FGFR1, FSTL1, ITGAV, JAG1, JAG2, KCNJ8, LPL, LRPAP1, LUM, MSX1, NRP1, OLR1, PDGFA, PF4, PGLYRP1, POSTN, PRG2, PTK2, S100A4, SERPINA5, SLCO2A1, SPP1, STC1, THBD, TIMP1, TNFRSF21, VAV2, VCAN, VEGFA, VTN
Column: DataSheet1.CSV--Angiogensis
Caption: Click here for additional data file

Genes (200): ACTN2, ADAM9, ADRA2B, AKAP10, ANG, ANXA5, APOA4, APOBEC3F, APOBEC3G, APOC1, ATOX1, BRPF3, C1QA, C1QC, C1R, C1S, C2, C3, C4BPB, C9, CA2, CALM1, CALM3, CASP1, CASP10, CASP3, CASP4, CASP5, CASP7, CASP9, CBLB, CCL5, CD36, CD40LG, CD46, CD55, CD59, CDA, CDH13, CDK5R1, CEBPB, CFB, CFH, CLU, COL4A2, CP, CPM, CPQ, CR1, CR2, CSRP1, CTSB, CTSC, CTSD, CTSH, CTSL, CTSO, CTSS, CTSV, CXCL1, DGKG, DGKH, DOCK10, DOCK4, DOCK9, DPP4, DUSP5, DUSP6, DYRK2, EHD1, ERAP2, F10, F2, F3, F5, F7, F8, FCER1G, FCN1, FDX1, FN1, FYN, GATA3, GCA, GMFB, GNAI2, GNAI3, GNB2, GNB4, GNG2, GNGT2, GP1BA, GP9, GPD2, GRB2, GZMA, GZMB, GZMK, HNF4A, HPCAL4, HSPA1A, HSPA5, IL6, IRF1, IRF2, IRF7, ITGAM, ITIH1, JAK2, KCNIP2, KCNIP3, KIF2A, KLK1, KLKB1, KYNU, L3MBTL4, LAMP2, LAP3, LCK, LCP2, LGALS3, LGMN, LIPA, LRP1, LTA4H, LTF, LYN, MAFF, ME1, MMP12, MMP13, MMP14, MMP15, MMP8, MSRB1, MT3, NOTCH4, OLR1, PCLO, PCSK9, PDGFB, PDP1, PFN1, PHEX, PIK3CA, PIK3CG, PIK3R5, PIM1, PLA2G4A, PLA2G7, PLAT, PLAUR, PLEK, PLG, PLSCR1, PPP2CB, PPP4C, PRCP, PRDM4, PREP, PRKCD, PRSS3, PRSS36, PSEN1, PSMB9, RABIF, RAF1, RASGRP1, RBSN, RCE1, RHOG, RNF4, S100A12, S100A13, S100A9, SCG3, SERPINA1, SERPINB2, SERPINC1, SERPINE1, SERPING1, SH2B3, SIRT6, SPOCK2, SRC, STX4, TFPI2, TIMP1, TIMP2, TMPRSS6, TNFAIP3, USP14, USP15, USP16, USP8, VCPIP1, WAS, XPNPEP1, ZEB1, ZFPM2
Column: DataSheet1.CSV--Complement
Caption: Click here for additional data file

Genes (22): B2M, HLA-A, HLA-B, HLA-C, HLA-DMA, HLA-DMB, HLA-DOA, HLA-DOB, HLA-DPA1, HLA-DPB1, HLA-DQA1, HLA-DQA2, HLA-DQB1, HLA-DRA, HLA-DRB1, HLA-DRB3, HLA-E, HLA-F, HLA-G, TAP1, TAP2, TAPBP
Column: DataSheet1.CSV--HLA_class_I_and_II_family
Caption: Click here for additional data file

Genes (200): ABCB1, ADAM19, AGER, AHCY, AHNAK, AHR, ALCAM, AMACR, ANXA4, APLP1, ARL4A, BATF, BATF3, BCL2, BCL2L1, BHLHE40, BMP2, BMPR2, CA2, CAPG, CAPN3, CASP3, CCND2, CCND3, CCNE1, CCR4, CD44, CD48, CD79B, CD81, CD83, CD86, CDC42SE2, CDC6, CDCP1, CDKN1C, CISH, CKAP4, COCH, COL6A1, CSF1, CSF2, CST7, CTLA4, CTSZ, CXCL10, CYFIP1, DCPS, DENND5A, DHRS3, DRC1, ECM1, EEF1AKMT1, EMP1, ENO3, ENPP1, EOMES, ETFBKMT, ETV4, F2RL2, FAH, FGL2, FLT3LG, FURIN, GABARAPL1, GADD45B, GALM, GATA1, GBP4, GLIPR2, GPR65, GPR83, GPX4, GSTO1, GUCY1B1, HIPK2, HK2, HOPX, HUWE1, HYCC2, ICOS, IFITM3, IFNGR1, IGF1R, IGF2R, IKZF2, IKZF4, IL10, IL10RA, IL13, IL18R1, IL1R2, IL2RA, IL2RB, IL33R, IL3RA, IL4R, IRF4, IRF6, IRF8, ITGA6, ITGAE, ITGAV, ITIH5, KLF6, LCLAT1, LIF, LRIG1, LRRC8C, LTB, MAFF, MAP3K8, MAP6, MAPKAPK2, MUC1, MXD1, MYC, MYO1C, MYO1E, NCOA3, NCS1, NDRG1, NFIL3, NFKBIZ, NOP2, NRP1, NT5E, ODC1, P2RX4, P4HA1, PALM2AKAP2, PDCD2L, PENK, PHLDA1, PHTF2, PIM1, PLAGL1, PLEC, PLIN2, PLPP1, PLSCR1, PNP, POU2F1, PRAF2, PRKCH, PRNP, PTCH1, PTGER2, PTH1R, PTRH2, PUS1, RABGAP1L, RGS16, RHOB, RHOH, RNH1, RORA, RRAGD, S100A1, SCN9A, SELL, SELP, SERPINB6, SERPINC1, SH3BGRL2, SHE, SLC1A5, SLC29A2, SLC2A3, SLC39A8, SMPDL3A, SNX14, SNX9, SOCS1, SOCS2, SPP1, SPRED2, SPRY4, ST3GAL4, SWAP70, SYNGR2, SYT11, TGM2, TIAM1, TLR7, TNFRSF18, TNFRSF1B, TNFRSF21, TNFRSF4, TNFRSF8, TNFRSF9, TNFSF10, TNFSF11, TRAF1, TTC39B, TWSG1, UCK2, UMPS, WLS, XBP1
Column: DataSheet1.CSV--IL2_JAK_STAT5_signaling
Caption: Click here for additional data file

Genes (200): ABCB6, ADORA2B, AGL, AGRN, AK3, AK4, AKR1A1, ALDH7A1, ALDH9A1, ALDOA, ALDOB, ALG1, ANG, ANGPTL4, ANKZF1, ARPP19, ARTN, AURKA, B3GALT6, B3GAT1, B3GAT3, B3GNT3, B4GALT1, B4GALT2, B4GALT4, B4GALT7, BIK, BPNT1, CACNA1H, CAPN5, CASP6, CD44, CDK1, CENPA, CHPF, CHPF2, CHST1, CHST12, CHST2, CHST4, CHST6, CITED2, CLDN3, CLDN9, CLN6, COG2, COL5A1, COPB2, CTH, CXCR4, CYB5A, DCN, DDIT4, DEPDC1, DLD, DPYSL4, DSC2, ECD, EFNA3, EGFR, EGLN3, ELF3, ENO1, ENO2, ERO1A, EXT1, EXT2, FAM162A, FBP2, FKBP4, FUT8, G6PD, GAL3ST1, GALE, GALK1, GALK2, GAPDHS, GCLC, GFPT1, GFUS, GLCE, GLRX, GMPPA, GMPPB, GNE, GNPDA1, GOT1, GOT2, GPC1, GPC3, GPC4, GPR87, GUSB, GYS1, GYS2, HAX1, HDLBP, HK2, HMMR, HOMER1, HS2ST1, HS6ST2, HSPA5, IDH1, IDUA, IER3, IGFBP3, IL13RA1, IRS2, ISG20, KDELR3, KIF20A, KIF2A, LCT, LDHA, LDHC, LHPP, LHX9, MDH1, MDH2, ME1, ME2, MED24, MERTK, MET, MIF, MIOX, MPI, MXI1, NANP, NASP, NDST3, NDUFV3, NOL3, NSDHL, NT5E, P4HA1, P4HA2, PAM, PAXIP1, PC, PDK3, PFKFB1, PFKP, PGAM1, PGAM2, PGK1, PGLS, PGM2, PHKA2, PKM, PKP2, PLOD1, PLOD2, PMM2, POLR3K, PPFIA4, PPIA, PPP2CB, PRPS1, PSMC4, PYGB, PYGL, QSOX1, RARS1, RBCK1, RPE, RRAGD, SAP30, SDC1, SDC2, SDC3, SDHC, SLC16A3, SLC25A10, SLC25A13, SLC35A3, SLC37A4, SOD1, SOX9, SPAG4, SRD5A3, STC1, STC2, STMN1, TALDO1, TFF3, TGFA, TGFBI, TKTL1, TPBG, TPI1, TPST1, TXN, UGP2, VCAN, VEGFA, VLDLR, XYLT2, ZNF292
Column: DataSheet1.CSV--Glycolysis
Caption: Click here for additional data file

Genes (87): A2M, ACVR1B, ACVRL1, BAK1, CBL, CCL7, CCR1, CD14, CD36, CD38, CD44, CD9, CNTFR, CRLF2, CSF1, CSF2, CSF2RA, CSF2RB, CSF3R, CXCL1, CXCL10, CXCL11, CXCL13, CXCL3, CXCL9, DNTT, EBI3, FAS, GRB2, HAX1, HMOX1, IFNAR1, IFNGR1, IFNGR2, IL10RB, IL12RB1, IL13RA1, IL15RA, IL17RA, IL17RB, IL18R1, IL1B, IL1R1, IL1R2, IL2RA, IL2RG, IL3RA, IL4R, IL6, IL6ST, IL7, IL9R, INHBE, IRF1, IRF9, ITGA4, ITGB3, JUN, LEPR, LTB, LTBR, MAP3K8, MYD88, OSMR, PDGFC, PF4, PIK3R5, PIM1, PLA2G2A, PTPN1, PTPN11, PTPN2, REG1A, SOCS1, SOCS3, STAM2, STAT1, STAT2, STAT3, TGFB1, TLR2, TNF, TNFRSF12A, TNFRSF1A, TNFRSF1B, TNFRSF21, TYK2
Column: DataSheet1.CSV--IL6_JAK_STAT3_signaling
Caption: Click here for additional data file

Genes (27): DKC1, DNA2, FEN1, LIG1, NHP2, PCNA, POLA1, POLA2, POLD1, POLD2, POLD3, POLD4, POLE, POLE2, PRIM1, PRIM2, RFC2, RFC3, RFC4, RFC5, RPA1, RPA2, RPA3, RUVBL1, RUVBL2, TERT, WRAP53
Column: DataSheet1.CSV--Extension_of_telomeres
Caption: Click here for additional data file

Genes (200): AK2, ANP32E, ASF1A, ASF1B, ATAD2, AURKA, AURKB, BARD1, BIRC5, BRCA1, BRCA2, BRMS1L, BUB1B, CBX5, CCNB2, CCNE1, CCP110, CDC20, CDC25A, CDC25B, CDCA3, CDCA8, CDK1, CDK4, CDKN1A, CDKN1B, CDKN2A, CDKN2C, CDKN3, CENPE, CENPM, CHEK1, CHEK2, CIT, CKS1B, CKS2, CNOT9, CSE1L, CTCF, CTPS1, DCK, DCLRE1B, DCTPP1, DDX39A, DEK, DEPDC1, DIAPH3, DLGAP5, DNMT1, DONSON, DSCC1, DUT, E2F8, EED, EIF2S1, ESPL1, EXOSC8, EZH2, FASTKD4, GINS1, GINS3, GINS4, GSPT1, H2AX, H2AZ1, HELLS, HMGA1, HMGB2, HMGB3, HMMR, HNRNPD, HUS1, ILF3, ING3, IPO7, JPT1, KIF18B, KIF22, KIF2C, KIF4A, KPNA2, LBR, LIG1, LMNB1, LUC7L3, LYAR, MAD2L1, MCM2, MCM3, MCM4, MCM5, MCM6, MCM7, MELK, MKI67, MLH1, MMS22L, MRE11, MSH2, MTHFD2, MXD3, MYBL2, MYC, NAA38, NAP1L1, NASP, NBN, NCAPD2, NME1, NOLC1, NOP56, NUDT21, NUP107, NUP153, NUP205, ORC2, ORC6, PA2G4, PAICS, PAN2, PCNA, PDS5B, PHF5A, PLK1, PLK4, PMS2, PNN, POLA2, POLD1, POLD2, POLD3, POLE, POLE4, POP7, PPM1D, PPP1R8, PRDX4, PRIM2, PRKDC, PRPS1, PSIP1, PSMC3IP, PTTG1, RACGAP1, RAD1, RAD21, RAD50, RAD51AP1, RAD51C, RAN, RANBP1, RBBP7, RFC1, RFC2, RFC3, RNASEH2A, RPA1, RPA2, RPA3, RRM2, SHMT1, SLBP, SMC1A, SMC3, SMC4, SMC6, SNRPB, SPAG5, SPC24, SPC25, SRSF1, SRSF2, SSRP1, STAG1, STMN1, SUV39H1, SYNCRIP, TACC3, TCF19, TFRC, TIMELESS, TIPIN, TK1, TMPO, TOP2A, TP53, TRA2B, TRIP13, TUBB, TUBG1, UBE2S, UBE2T, UBR7, UNG, USP1, WDR90, WEE1, XPO1, XRCC6, ZW10
Column: DataSheet1.CSV--E2F_targets
Caption: Click here for additional data file

Genes (11): CCL3, CCL4, CCL5, CX3CL1, CXCL10, IFNG, IL12A, IL18, IL1A, IL1B, TNF
Column: DataSheet1.CSV--Pro-inflammatory_cytokines_chemokines
Caption: Click here for additional data file

Genes (199): ADAR, APOL6, ARID5B, ARL4A, AUTS2, B2M, BANK1, BATF2, BPGM, BST2, BTG1, C1R, C1S, CASP1, CASP3, CASP4, CASP7, CASP8, CCL2, CCL5, CCL7, CD274, CD38, CD40, CD69, CD74, CD86, CDKN1A, CFB, CFH, CIITA, CMKLR1, CMPK2, CMTR1, CSF2RB, CXCL10, CXCL11, CXCL9, DDX60, DHX58, EIF2AK2, EIF4E3, EPSTI1, FAS, FCGR1A, FGL2, FPR1, GBP4, GBP6, GCH1, GPR18, GZMA, HELZ2, HERC6, HIF1A, HLA-A, HLA-B, HLA-DMA, HLA-DQA1, HLA-DRB1, HLA-G, ICAM1, IDO1, IFI27, IFI30, IFI35, IFI44, IFI44L, IFIH1, IFIT1, IFIT2, IFIT3, IFITM2, IFITM3, IFNAR2, IL10RA, IL15, IL15RA, IL18BP, IL2RB, IL4R, IL6, IL7, IRF1, IRF2, IRF4, IRF5, IRF7, IRF8, IRF9, ISG15, ISG20, ISOC1, ITGB7, JAK2, KLRK1, LAP3, LATS2, LCP2, LGALS3BP, LY6E, LYSMD2, MT2A, MTHFD2, MVP, MX1, MX2, MYD88, NAMPT, NCOA3, NFKB1, NFKBIA, NLRC5, NMI, NOD1, NUP93, OAS2, OAS3, OASL, OGFR, P2RY14, PARP12, PARP14, PDE4B, PELI1, PFKP, PIM1, PLA2G4A, PLSCR1, PML, PNP, PNPT1, PSMA2, PSMA3, PSMB10, PSMB2, PSMB8, PSMB9, PSME1, PSME2, PTGS2, PTPN1, PTPN2, PTPN6, RAPGEF6, RBCK1, RIGI, RIPK1, RIPK2, RNF213, RNF31, RSAD2, RTP4, SAMD9L, SAMHD1, SECTM1, SELP, SERPING1, SLAMF7, SLC25A28, SOCS1, SOCS3, SOD2, SP110, SPPL2A, SRI, SSPN, ST3GAL5, ST8SIA4, STAT1, STAT2, STAT3, STAT4, TAP1, TAPBP, TDRD7, TMT1B, TNFAIP2, TNFAIP3, TNFAIP6, TNFSF10, TOR1B, TRAFD1, TRIM14, TRIM21, TRIM25, TRIM26, TXNIP, UBE2L6, UPP1, USP18, VAMP5, VAMP8, VCAM1, WARS1, XAF1, XCL1, ZBP1, ZNFX1
Column: DataSheet1.CSV--Interferon_gamma_response
Caption: Click here for additional data file

Genes (112): ABCA1, ABCA2, ABCA3, ABCA4, ABCA5, ABCA6, ABCA8, ABCA9, ABCD1, ABCD2, ABCD3, ABCG4, ABCG8, ACSL1, ACSL5, AGXT, AKR1D1, ALDH1A1, ALDH8A1, ALDH9A1, AMACR, APOA1, AQP9, AR, ATXN1, BBOX1, BCAR3, BMP6, CAT, CH25H, CROT, CYP27A1, CYP39A1, CYP46A1, CYP7A1, CYP7B1, CYP8B1, DHCR24, DIO1, DIO2, EFHC1, EPHX2, FADS1, FADS2, FDXR, GC, GCLM, GNMT, GNPAT, GSTK1, HACL1, HAO1, HSD17B11, HSD17B4, HSD17B6, HSD3B1, HSD3B7, IDH1, IDH2, IDI1, ISOC1, KLF1, LCK, LIPE, LONP2, MLYCD, NEDD4, NPC1, NR0B2, NR1H4, NR1I2, NR3C2, NUDT12, OPTN, PAOX, PECR, PEX1, PEX11A, PEX11G, PEX12, PEX13, PEX16, PEX19, PEX26, PEX6, PEX7, PFKM, PHYH, PIPOX, PNPLA8, PRDX5, PXMP2, RBP1, RETSAT, RXRA, RXRG, SCP2, SERPINA6, SLC23A1, SLC23A2, SLC27A2, SLC27A5, SLC29A1, SLC35B2, SLC67A1, SLCO1A2, SOAT2, SOD1, SULT1B1, SULT2B1, TFCP2L1, TTR
Column: DataSheet1.CSV--Bile_acid_metabolism
Caption: Click here for additional data file

Genes (161): ADD1, AIFM3, ANKH, ANXA1, APP, ATF3, AVPR1A, BAX, BCAP31, BCL10, BCL2L1, BCL2L10, BCL2L11, BCL2L2, BGN, BID, BIK, BIRC3, BMF, BMP2, BNIP3L, BRCA1, BTG2, BTG3, CASP1, CASP2, CASP3, CASP4, CASP6, CASP7, CASP8, CASP9, CAV1, CCNA1, CCND1, CCND2, CD14, CD2, CD38, CD44, CD69, CDC25B, CDK2, CDKN1A, CDKN1B, CFLAR, CLU, CREBBP, CTH, CTNNB1, CYLD, DAP, DAP3, DCN, DDIT3, DFFA, DIABLO, DNAJA1, DNAJC3, DNM1L, DPYD, EBP, EGR3, EMP1, ENO2, ERBB2, ERBB3, EREG, ETF1, F2, F2R, FAS, FASLG, FDXR, FEZ1, GADD45A, GADD45B, GCH1, GNA15, GPX1, GPX3, GPX4, GSN, GSR, GSTM1, GUCY2D, H1-0, HGF, HMGB2, HMOX1, HSPB1, IER3, IFITM3, IFNB1, IFNGR1, IGF2R, IGFBP6, IL18, IL1A, IL1B, IL6, IRF1, ISG20, JUN, KRT18, LEF1, LGALS3, LMNA, LUM, MADD, MCL1, MGMT, MMP2, NEDD9, NEFH, PAK1, PDCD4, PDGFRB, PEA15, PLAT, PLCB2, PLPPR4, PMAIP1, PPP2R5B, PPP3R1, PPT1, PRF1, PSEN1, PSEN2, PTK2, RARA, RELA, RETSAT, RHOB, RHOT2, RNASEL, ROCK1, SAT1, SATB1, SC5D, SLC20A1, SMAD7, SOD1, SOD2, SPTAN1, SQSTM1, TAP1, TGFB2, TGFBR3, TIMP1, TIMP2, TIMP3, TNF, TNFRSF12A, TNFSF10, TOP2A, TSPO, TXNIP, VDAC2, WEE1, XIAP
Column: DataSheet1.CSV--Apoptosis
Caption: Click here for additional data file

Genes (126): ACIN1, ALYREF, AQR, BCAS2, BUD31, CCDC12, CDC40, CDC5L, CHERP, CRNKL1, CTNNBL1, CWC15, DDX23, DDX39B, DDX42, DDX46, DDX5, DHX15, DHX16, DHX38, DHX8, EFTUD2, EIF4A3, HNRNPA1, HNRNPA1L2, HNRNPA3, HNRNPC, HNRNPK, HNRNPM, HNRNPU, HSPA1A, HSPA1B, HSPA1L, HSPA2, HSPA6, HSPA8, ISY1, LSM2, LSM3, LSM4, LSM5, LSM6, LSM7, MAGOH, MAGOHB, NAA38, NCBP1, NCBP2, PCBP1, PHF5A, PLRG1, PPIE, PPIH, PPIL1, PQBP1, PRPF18, PRPF19, PRPF3, PRPF31, PRPF38A, PRPF38B, PRPF4, PRPF40A, PRPF40B, PRPF6, PRPF8, PUF60, RBM17, RBM22, RBM25, RBM8A, RBMX, SART1, SF3A1, SF3A2, SF3A3, SF3B1, SF3B2, SF3B3, SF3B4, SF3B5, SF3B6, SLU7, SMNDC1, SNRNP200, SNRNP27, SNRNP40, SNRNP70, SNRPA, SNRPA1, SNRPB, SNRPB2, SNRPC, SNRPD1, SNRPD2, SNRPD3, SNRPE, SNRPF, SNRPG, SNU13, SNW1, SRSF1, SRSF10, SRSF2, SRSF3, SRSF4, SRSF5, SRSF6, SRSF7, SRSF8, SRSF9, SYF2, TCERG1, THOC1, THOC2, THOC3, TRA2A, TRA2B, TXNL4A, U2AF1, U2AF2, U2SURP, USP39, WBP11, XAB2, ZMAT2
Column: DataSheet1.CSV--Splicesome
Caption: Click here for additional data file

Genes (197): ALYREF, BRF1, BRF2, CAVIN1, CBX3, CCNH, CCNT1, CCNT2, CDC40, CDK7, CDK9, CLP1, CPSF1, CPSF2, CPSF3, CPSF7, CSTF1, CSTF2, CSTF3, CTDP1, DHX38, EHMT2, ELL, ELOA, ELOB, ELOC, ERCC2, ERCC3, ERCC6, GTF2A1, GTF2A2, GTF2B, GTF2E1, GTF2E2, GTF2F1, GTF2F2, GTF2H1, GTF2H2, GTF2H3, GTF2H4, GTF3C2, GTF3C3, GTF3C4, GTF3C5, H2AC14, H2AC18, H2AC19, H2AC20, H2AC4, H2AC6, H2AC7, H2AC8, H2AX, H2AZ1, H2BC1, H2BC11, H2BC12, H2BC13, H2BC14, H2BC15, H2BC17, H2BC21, H2BC26, H2BC3, H2BC5, H2BC9, H3-3A, H3-3B, H3C1, H3C10, H3C11, H3C12, H3C13, H3C14, H3C15, H3C2, H3C3, H3C4, H3C6, H3C7, H3C8, H4C1, H4C11, H4C12, H4C13, H4C14, H4C15, H4C16, H4C2, H4C3, H4C4, H4C5, H4C6, H4C8, H4C9, KAT2B, LSM10, LSM11, LZTS1, MAGOH, MAPK3, MBD2, MNAT1, MTERF1, NCBP1, NCBP2, NELFA, NELFB, NELFCD, NELFE, NFIB, NFX1, NUDT21, PABPN1, PAPOLA, PCF11, POLR1A, POLR1B, POLR1C, POLR1D, POLR2A, POLR2B, POLR2C, POLR2D, POLR2E, POLR2F, POLR2G, POLR2H, POLR2I, POLR2J, POLR2K, POLR2L, POLR3A, POLR3B, POLR3C, POLR3D, POLR3E, POLR3F, POLR3GL, POLR3H, POLR3K, POLRMT, POU2F1, RBM8A, RNGTT, RNMT, RNPS1, RRN3, SLBP, SNAPC1, SNAPC2, SNAPC3, SNAPC4, SNAPC5, SNRPB, SNRPD3, SNRPE, SNRPF, SNRPG, SRRM1, SRSF1, SRSF11, SRSF2, SRSF3, SRSF4, SRSF5, SRSF6, SRSF7, SRSF9, SSB, SSRP1, SUPT16H, SUPT4H1, SUPT5H, TAF1, TAF10, TAF11, TAF12, TAF13, TAF1A, TAF1B, TAF1C, TAF4, TAF4B, TAF5, TAF6, TAF9, TBP, TCEA1, TFAM, TFB2M, U2AF1, U2AF2, UBTF, UPF3B, ZNF143, ZNF473
Column: DataSheet1.CSV--Transcription
Caption: Click here for additional data file

Genes (36): ACHE, ADGRG1, AMOT, CDK5R1, CDK6, CELSR1, CNTFR, CRMP1, DPYSL2, ETS2, GLI1, HEY1, HEY2, L1CAM, LDB1, MYH9, NF1, NKX6-1, NRCAM, NRP1, NRP2, OPHN1, PLG, PML, PTCH1, RASA1, RTN1, SCG2, SHH, SLIT1, THY1, TLE1, TLE3, UNC5C, VEGFA, VLDLR
Column: DataSheet1.CSV--Hedgehog_signaling
Caption: Click here for additional data file

Genes (87): ADAMTS14, ADAMTS2, ADAMTS3, BMP1, CMA1, COL10A1, COL11A1, COL11A2, COL12A1, COL13A1, COL14A1, COL15A1, COL16A1, COL17A1, COL19A1, COL1A1, COL1A2, COL21A1, COL22A1, COL23A1, COL24A1, COL25A1, COL27A1, COL28A1, COL2A1, COL3A1, COL4A1, COL4A2, COL4A3, COL4A4, COL4A5, COL4A6, COL5A1, COL5A2, COL5A3, COL6A1, COL6A2, COL6A3, COL7A1, COL8A1, COL8A2, COL9A1, COL9A2, COL9A3, COLGALT1, COLGALT2, CRTAP, CTRB1, CTRB2, CTSG, ELANE, FURIN, KLK2, KLKB1, MMP1, MMP10, MMP11, MMP13, MMP14, MMP15, MMP16, MMP17, MMP2, MMP24, MMP25, MMP3, MMP7, MMP8, MMP9, P3H2, P3H3, P4HB, PCOLCE, PCOLCE2, PLG, PLOD1, PLOD2, PLOD3, PPIB, PRSS1, PRSS2, SERPINH1, TIMP1, TIMP2, TLL1, TLL2, TPSAB1
Column: DataSheet1.CSV--Extracellular_matrix_organization
Caption: Click here for additional data file

Genes (200): ACKR3, ADM, ADORA2B, AK4, AKAP12, ALDOA, ALDOB, ALDOC, AMPD3, ANGPTL4, ANKZF1, ANXA2, ATF3, ATP7A, B3GALT6, B4GALNT2, BCAN, BCL2, BGN, BHLHE40, BNIP3L, BRS3, BTG1, CA12, CASP6, CAV1, CAVIN1, CAVIN3, CCN1, CCN2, CCN5, CCNG2, CDKN1A, CDKN1B, CDKN1C, CHST2, CHST3, CITED2, COL5A1, CP, CSRP2, CXCR4, DCN, DDIT3, DDIT4, DPYSL4, DTNA, DUSP1, EDN2, EFNA1, EFNA3, EGFR, ENO1, ENO2, ENO3, ERO1A, ERRFI1, ETS1, EXT1, F3, FAM162A, FBP1, FOS, FOSL2, FOXO3, GAA, GALK1, GAPDH, GAPDHS, GBE1, GCK, GCNT2, GLRX, GPC1, GPC3, GPC4, GPI, GRHPR, GYS1, HACL2, HAS1, HDLBP, HEXA, HK1, HK2, HMOX1, HOXB9, HS3ST1, HSPA5, IDS, IER3, IGFBP1, IGFBP3, IL6, INHA, IRS2, ISG20, JMJD6, JUN, KDELR3, KDM3A, KIF5A, KLF6, KLF7, KLHL24, LALBA, LARGE1, LDHA, LDHC, LOX, LXN, MAFF, MAP3K1, MIF, MT1E, MT2A, MXI1, MYH9, NAGK, NCAN, NDRG1, NDST1, NDST2, NEDD4L, NFIL3, NOCT, NR3C1, P4HA1, P4HA2, PAM, PCK1, PDGFB, PDK1, PDK3, PFKFB3, PFKL, PFKP, PGAM2, PGF, PGK1, PGM1, PGM2, PHKG1, PIM1, PKLR, PKP1, PLAC8, PLAUR, PLIN2, PNRC1, PPARGC1A, PPFIA4, PPP1R15A, PPP1R3C, PRDX5, PRKCA, PYGM, RBPJ, RORA, RRAGD, S100A4, SAP30, SCARB1, SDC2, SDC3, SDC4, SELENBP1, SERPINE1, SIAH2, SLC25A1, SLC2A1, SLC2A3, SLC2A5, SLC37A4, SLC6A6, SRPX, STBD1, STC1, STC2, SULT2B1, TES, TGFB3, TGFBI, TGM2, TIPARP, TKTL1, TMEM45A, TNFAIP3, TPBG, TPD52, TPI1, TPST2, UGP2, VEGFA, VHL, VLDLR, WSB1, XPNPEP1, ZFP36, ZNF292
Column: DataSheet1.CSV--Hypoxia
Caption: Click here for additional data file

Paper: PMC8685547 (part 1 of 2)
